Paper: PMC11067245
Source: Rummagene, which extracts columns of genes from supplementary tables. Genes are given as human symbols even where the study used another organism, and not in the table's order.

Column: 12887_2024_4751_MOESM1_ESM.docx-0-
Genes (18): FAU, PSMD1, RPS13, RPS15, RPS16, RPS17, RPS18, RPS19, RPS20, RPS21, RPS23, RPS24, RPS25, RPS26, RPS27, RPS28, RPS29, RPS5
